Paper: PMC7813780
Gene lists read by software from the paper's tables and supplementary files (Rummagene). Names were converted to human gene symbols, whatever the organism studied; row order is not kept.

Column: Data_Sheet_1.docx-0-Gene; Data_Sheet_1.docx-1-Gene_1
Caption: described elsewhere in detail (8, 16). The PCR primer sequences used are reported in **Supplementary Table 1**  Click here for additional data file
Genes (5): SFTPA2, SFTPA1, SFTPD, SFTPC, SFTPB
